Paper: PMC9254016 (part 3 of 3)
Gene lists read by software from the paper's tables and supplementary files (Rummagene). Names were converted to human gene symbols, whatever the organism studied; row order is not kept.

Column: mmc7.xlsx-ONGene-Unnamed_1
Caption: OnGene (Liu et al., 2017), and 299 genes in CTAT (Bailey et al., 2018) (**Table S6**)  Table S6. Cancer driver genes collected in driver mutation sources, related to Figure 1
Genes (682): ABL1, ABL2, ACOD1, ACTN4, ADAM28, ADAM9, ADGRF1, AFDN, AFF1, AFF3, AGAP2, AGFG1, AGRN, AHCYL1, AHI1, AIMP2, AKAP13, AKAP9, AKIRIN2, AKT1, AKT2, AKTIP, ALDH1A1, ALK, ANP32D, AQP1, AR, ARAF, ARHGEF1, ARHGEF2, ARHGEF5, ARID3A, ASCL1, ASPSCR1, ATF1, ATF3, AURKA, AXL, BAALC, BAIAP2L1, BANP, BARD1, BAX, BCKDHB, BCL11A, BCL11B, BCL2, BCL2A1, BCL2L1, BCL2L12, BCL3, BCL6, BCL9, BCL9L, BCR, BIRC2, BIRC3, BIRC5, BLK, BMI1, BMP7, BOC, BRAF, BRD4, BRF2, CABIN1, CAMK1D, CAPG, CARD11, CAV1, CBFB, CBL, CBLB, CBLL1, CBX7, CBX8, CCDC28A, CCDC6, CCN2, CCN4, CCNB1, CCNB2, CCND1, CCNE1, CCNL1, CDC25A, CDC25C, CDC5L, CDC6, CDH1, CDH17, CDK1, CDK14, CDK4, CDK5R2, CDK6, CDK8, CDKN1A, CDKN1B, CDKN3, CDON, CDX2, CEACAM6, CENPW, CEP43, CFLAR, CHD1L, CHIC1, CHL1, CIP2A, CKS1B, CMC4, CNR2, CNTN2, COPS3, COPS5, CREB1, CRK, CRKL, CROT, CRTC1, CRYAB, CSF1, CSF1R, CSF3, CSF3R, CSNK2A1, CSNK2A2, CT45A1, CTBP2, CTNNB1, CTNND2, CTSZ, CTTN, CUL4A, CUL7, CUX1, CXCL1, CXCL2, CXCL3, CXCR4, CYGB, CYP24A1, DAXX, DCD, DCUN1D1, DDB2, DDHD2, DDIT3, DDX6, DEK, DIS3, DLX5, DNPH1, DPPA2, DPPA4, DSG3, DUSP12, DUSP26, E2F1, E2F3, E2F5, ECHS1, ECT2, EEF1A1, EEF1A2, EEF1D, EGFR, EIF3E, EIF3I, EIF4E, EIF5A2, ELAVL1, ELF4, ELK1, ELK3, ELL, EML4, EN2, ENTPD5, ENTREP3, EPCAM, EPHA2, EPS8, ERAS, ERBB2, ERBB3, ERBB4, ERG, ERGIC1, ERVW-1, ESPL1, ETS1, ETS2, ETV1, ETV3, ETV4, ETV6, EVI2A, EVI5, EWSR1, EZH2, FASN, FDPS, FES, FEV, FEZF1, FGF10, FGF3, FGF4, FGF5, FGF6, FGF8, FGFR1, FGFR2, FGFR3, FGFR4, FGR, FHL2, FIP1L1, FLI1, FLT3, FNDC3B, FOS, FOSL1, FOXA1, FOXG1, FOXM1, FOXO1, FOXP1, FOXQ1, FRAT1, FUBP1, FUS, FYN, FZD2, GAB2, GALNT10, GALR2, GATA1, GATA6, GFI1, GFI1B, GLI1, GLI2, GLI3, GLO1, GMNN, GNA12, GNA13, GNAI2, GNAQ, GNAS, GOLPH3, GOPC, GPAT4, GPM6A, GPM6B, GPR132, GREM1, GRK3, GRM1, GSK3A, HAS1, HAX1, HDAC1, HDGFL2, HES6, HHEX, HLF, HMGA1, HMGA2, HMGN5, HNRNPA1, HOXA1, HOXA9, HOXD13, HOXD9, HRAS, HSPA1A, HSPA4, HSPA5, HSPB1, ID1, ID2, IDH1, IFNG, IGF1R, IGF2, IGF2BP1, IKBKE, IKZF1, IL7R, ILK, INPPL1, INTS1, INTS2, INTS3, INTS4, INTS5, INTS7, INTS8, IRF2, IRF4, IRS2, IST1, ITGA3, ITK, JAK1, JAK2, JUN, JUNB, JUND, JUP, KAT6A, KDM2A, KDM4C, KDM5B, KIF14, KIT, KLF2, KLF4, KLF5, KLF6, KLF8, KMT2A, KRAS, LAMTOR5, LAPTM4B, LCK, LCN2, LDHB, LEF1, LETMD1, LHX1, LIN28A, LIN28B, LMO1, LMO2, LMO3, LMO4, LMX1B, LSM1, MACC1, MACROD1, MAF, MAFA, MAFB, MAGEA11, MALT1, MAML2, MAP3K7, MAP3K8, MAPRE1, MAS1, MBD1, MCC, MCF2, MCF2L, MCL1, MCTS1, MDM2, MDM4, MECOM, MEF2C, MEFV, MEIS1, MERTK, MET, MFHAS1, MFNG, MIEN1, MITF, MLANA, MLLT1, MLLT11, MLLT3, MMS22L, MN1, MNAT1, MOS, MPL, MPST, MRAS, MRE11, MRTFB, MSI1, MST1R, MTCP1, MTDH, MTOR, MUC1, MUC4, MYB, MYC, MYCL, MYCN, MYD88, NAAA, NANOG, NCOA3, NCOA4, NECTIN4, NEDD4, NEDD9, NET1, NFIB, NFKB2, NINL, NKX2-1, NME1, NOTCH1, NOTCH4, NPM1, NRAS, NSD1, NSD2, NSD3, NTRK1, NTRK3, NUAK2, NUP214, NUP98, OLR1, OTX2, PA2G4, PADI2, PAK1, PAK5, PARK7, PARM1, PATZ1, PAX2, PAX3, PAX4, PAX8, PBK, PBX1, PBX2, PCLAF, PDGFA, PDGFB, PDGFRA, PDGFRB, PDZK1IP1, PELP1, PIGU, PIK3CA, PIK3R1, PIM1, PIM2, PIM3, PIR, PITX2, PIWIL1, PLAC8, PLAG1, PLAGL2, PLK1, PLXNB1, PML, PPARG, PPM1D, PPP1R10, PPP1R13L, PPP1R14A, PPP2R1A, PRAME, PRDM10, PRDM12, PRDM13, PRDM14, PRDM15, PRDM16, PRDM6, PRDM8, PRDM9, PRKCA, PRKCE, PRKCI, PRMT5, PSIP1, PSMD10, PTCH1, PTCH2, PTK2B, PTK7, PTMA, PTP4A1, PTP4A2, PTP4A3, PTPN11, PTTG1, PTTG1IP, PTTG2, RAB11A, RAB18, RAB22A, RAB23, RAB8A, RAC1, RAF1, RALGDS, RAP1A, RARA, RASSF1, RBM14, RBM15, RBM3, RBMY1A1, REL, RERE, RET, RFC3, RGL4, RGR, RHO, RHOA, RHOC, RING1, RINT1, RIOX2, RIT1, RNF43, ROCK1, ROS1, RPL23, RRAS, RRAS2, RSF1, RUMY1, RUNX1, RUNX1T1, RUNX3, S100A4, S100A7, S100A8, SACK1D, SAG, SALL4, SART3, SATB1, SBSN, SEC62, SERTAD1, SERTAD2, SERTAD3, SET, SETBP1, SETDB1, SFPQ, SGK1, SIRT1, SIRT6, SIX1, SKI, SKIL, SKP2, SLC12A5, SLC3A2, SMO, SMR3B, SMURF1, SNAI1, SNCG, SOX2, SOX4, SPAG9, SPARC, SPATA4, SPI1, SPRY2, SQSTM1, SRC, SREBF1, SRSF1, SRSF2, SRSF3, SRSF6, SS18, SSX1, SSX2, SSX2B, STAT3, STIL, STMN1, STRA6, STYK1, SUZ12, SWAP70, SYK, SYT1, TAC1, TACSTD2, TAF1, TAF15, TAL1, TAL2, TALDO1, TBC1D1, TBC1D15, TBC1D3, TBC1D3C, TBC1D7, TBX2, TBX3, TCF3, TCL1A, TCL1B, TCP1, TEC, TFCP2, TFE3, TFG, TGFB1, TGM3, THRA, TKTL1, TLE1, TLX1, TMEM140, TMPRSS2, TNFRSF1B, TNS4, TP63, TP73, TPD52, TPR, TRAF6, TRIB1, TRIB2, TRIM28, TRIM32, TRIM8, TRIO, TRIP6, TSPAN1, TSPY1, TWIST1, TXN, TYMS, TYRP1, UBE2C, UBE3C, UCHL1, URI1, USP22, USP4, USP6, VAV1, VAV2, VAV3, VIM, WAPL, WNT1, WNT10A, WNT10B, WNT2, WNT3, WNT5A, WT1, WWTR1, XCL1, XIAP, YAP1, YBX1, YEATS4, YES1, YWHAG, YWHAQ, YWHAZ, YY1, YY1AP1, ZBTB16, ZBTB7A, ZFAND4, ZIC2, ZMYM2, ZNF217, ZNF268, ZNF703, ZNHIT6

Column: mmc7.xlsx-CTAT-Table_S6-7_Cancer_driver_genes_collected_in_driver_mutation_sources_of_CTAT_in_OncoVar_database_Related_to_Figure_1
Caption: OnGene (Liu et al., 2017), and 299 genes in CTAT (Bailey et al., 2018) (**Table S6**)  Table S6. Cancer driver genes collected in driver mutation sources, related to Figure 1
Genes (298): ABL1, ACVR1, ACVR1B, ACVR2A, AJUBA, AKT1, ALB, ALK, AMER1, APC, APOB, AR, ARAF, ARHGAP35, ARID1A, ARID2, ARID5B, ASXL1, ASXL2, ATF7IP, ATM, ATR, ATRX, ATXN3, AXIN1, AXIN2, B2M, BAP1, BCL2, BCL2L11, BCOR, BRAF, BRCA1, BRCA2, BRD7, BTG2, CACNA1A, CARD11, CASP8, CBFB, CCND1, CD70, CD79B, CDH1, CDK12, CDK4, CDKN1A, CDKN1B, CDKN2A, CDKN2C, CEBPA, CHD3, CHD4, CHD8, CHEK2, CIC, CNBD1, CNOT9, COL5A1, CREB3L3, CREBBP, CSDE1, CTCF, CTNNB1, CTNND1, CUL1, CUL3, CYLD, CYSLTR2, DACH1, DAZAP1, DDX3X, DHX9, DIAPH2, DICER1, DMD, DNMT3A, EEF1A1, EEF2, EGFR, EGR3, EIF1AX, ELF3, ELOC, EP300, EPAS1, EPHA2, EPHA3, ERBB2, ERBB3, ERBB4, ERCC2, ESR1, EZH2, FAT1, FBXW7, FGFR1, FGFR2, FGFR3, FLNA, FLT3, FOXA1, FOXA2, FOXQ1, FUBP1, GABRA6, GATA3, GNA11, GNA13, GNAQ, GNAS, GPS2, GRIN2D, GTF2I, H1-2, H1-4, H3-3A, H3-5, HGF, HLA-A, HLA-B, HRAS, HUWE1, IDH1, IDH2, IL6ST, IL7R, INPPL1, IRF2, IRF6, JAK1, JAK2, JAK3, KANSL1, KDM5C, KDM6A, KEAP1, KEL, KIF1A, KIT, KLF5, KMT2A, KMT2B, KMT2C, KMT2D, KRAS, KRT222, LATS1, LATS2, LEMD2, LZTR1, MACF1, MAP2K1, MAP2K4, MAP3K1, MAP3K4, MAPK1, MAX, MECOM, MED12, MEN1, MET, MGA, MGMT, MLH1, MSH2, MSH3, MSH6, MTOR, MUC6, MYC, MYCN, MYD88, MYH9, NCOR1, NF1, NF2, NFE2L2, NIPBL, NOTCH1, NOTCH2, NPM1, NRAS, NSD1, NSD2, NUP133, NUP93, PAX5, PBRM1, PCBP1, PDGFRA, PDS5B, PGR, PHF6, PIK3CA, PIK3CB, PIK3CG, PIK3R1, PIK3R2, PIM1, PLCB4, PLCG1, PLXNB2, PMS1, PMS2, POLE, POLQ, POLRMT, PPM1D, PPP2R1A, PPP6C, PRKAR1A, PSIP1, PTCH1, PTEN, PTMA, PTPDC1, PTPN11, PTPRC, PTPRD, RAC1, RAD21, RAF1, RARA, RASA1, RB1, RBM10, RET, RFC1, RHEB, RHOA, RHOB, RIT1, RNF111, RNF43, RPL22, RPL5, RPS6KA3, RRAS2, RUNX1, RXRA, SCAF4, SETBP1, SETD2, SF1, SF3B1, SIN3A, SMAD2, SMAD4, SMARCA1, SMARCA4, SMARCB1, SMC1A, SMC3, SOS1, SOX17, SOX9, SPOP, SPTA1, SPTAN1, SRSF2, STAG2, STK11, TAF1, TBL1XR1, TBX3, TCF12, TCF7L2, TENT5D, TET2, TGFBR2, TGIF1, THRAP3, TLR4, TMSB4X, TNFAIP3, TP53, TRAF3, TSC1, TSC2, TXNIP, U2AF1, UNCX, USP9X, VHL, WT1, XPO1, ZBTB20, ZBTB7B, ZC3H12A, ZCCHC12, ZFHX3, ZFP36L1, ZFP36L2, ZMYM2, ZMYM3, ZNF133, ZNF750

Column: mmc5.xlsx-Total-Table_S4_457_susceptible_genes_in_5_ADs_Related_to_Figure_1
Caption: 108 for SS, 71 for SSc, and 20 for IIM (139 genes were duplicates, **Table S4**)  Table S4. 457 susceptible genes in 5 ADs, related to Figure 1
Genes (302): ABHD8, ACOX2, ADAM15, AGER, AHI1, AHNAK2, AIRE, ANKRD44, ANKRD55, ANKS1A, ANXA3, ANXA6, AP5B1, APIP, APOM, ARHGAP31, ARHGAP4, ARID3A, ARID5B, ARMC3, ATF6B, ATP6V1G2, ATXN2, B4GALNT1, BAG6, BATF, BLK, BLTP3A, BTNL2, C10orf67, C1QTNF6, C2, C5, C6orf15, C9, CAMK2G, CARMIL1, CASR, CCDC116, CCL17, CCL21, CCL22, CCR6, CD226, CD247, CD28, CD40, CD58, CD80, CD83, CD86, CDHR5, CDK12, CDK5RAP2, CDKN1B, CDSN, CENPU, CEPT1, CFAP263, CFB, CFH, CHIA, CLEC16A, CLIC1, COG6, CPEB4, CPT2, CREBL2, CRPPA, CSK, CSNK2B, CTLA4, CTSB, CXCR5, DAB2, DARS1, DDO, DDR1, DDX39B, DDX6, DEFB136, DGKQ, DLL1, DPF3, DRAM1, ELMO1, ELP3, EOMES, ERBB2, ESYT1, FADS1, FADS2, FAM107A, FAM167A, FASLG, FCGR2A, FCGR3A, FCRL3, FKBPL, FLACC1, GATA4, GCH1, GDF15, GFI1, GPR19, GRB10, GRB2, GSDMA, GSDMB, GTF2H4, GTF2H5, GTF2I, GTF2IRD1, HECTD4, HIP1, HLA-DMB, HLA-DPA1, HLA-DPB1, HLA-DQA1, HLA-DQB1, HLA-DQB2, HLA-DRA, HLA-DRB1, HSPA1L, ICAM3, ICOS, IFI16, IKZF3, IL12A, IL12RB1, IL12RB2, IL18RAP, IL2RB, IL6, IRF5, IRF7, ITGAM, ITGAX, JAZF1, JDP2, KDM4C, KIF5A, KLRG1, KSR1, LBH, LCT, LRRC18, LRRC25, LSM2, MACIR, MAST3, MECP2, MFHAS1, MICB, MIEN1, MMAB, MMEL1, MSH5, MSRA, MUC21, MUC22, NAA25, NAB1, NACC2, NADSYN1, NCF2, NCR3, NEU1, NEUROD2, NFAT5, NFKB1, NFKBIE, NMNAT2, NOTCH2, NOTCH4, NUP88, OAS1, OS9, OVOL1, PADI2, PADI4, PCNX3, PDE2A, PDE8B, PDHB, PDHX, PGPEP1, PHF19, PHRF1, PHTF1, PLAU, PLCL1, PLCL2, PLD2, PLD4, PNP, PPARG, PPIL4, PRCC, PRIM2, PRKCB, PRR14, PRR5L, PRRC2A, PRRT1, PRSS54, PSG1, PSORS1C1, PSORS1C2, PTPN2, PTPN22, PTPRC, PTTG1, PUSL1, PXK, RAB23, RABEP1, RABGAP1L, RASGRP1, RASGRP3, REL, RNF5, RPEL1, RPP14, RPS20, RSBN1, RSPH3, RTKN2, SCAMP5, SCUBE3, SEZ6L2, SH2B3, SH2D2A, SHROOM3, SIPA1, SKAP2, SKIC2, SLAMF6, SLC15A4, SLC17A2, SLC1A7, SLC22A11, SLC26A1, SLC29A3, SLC44A4, SMG7, SPATA31F1, SPPL3, SPRED2, SRCAP, SRRM4, ST8SIA4, STAT4, SUOX, SYNGR1, TAOK3, TCF7, TCP11, TENT4A, TIMMDC1, TLR1, TLR10, TMEM132C, TMEM151B, TMEM175, TMEM187, TMEM39A, TMEM86B, TNFRSF13B, TNFRSF9, TNIP1, TNPO3, TNXB, TPCN2, TRAF1, TRAF3, TRAF6, TRAFD1, TSBP1, TSEN2, TYK2, UBAC2, UBASH3A, UBE2L3, UBE3B, UTS2, VANGL2, VARS1, VARS2, VPS37C, VWA7, WDFY4, WHR1, XKR6, YDJC, ZC2HC1A, ZC3H7A, ZFP90, ZNF76, ZNF774, ZNF789, ZPBP2

Column: mmc5.xlsx-RA-Table_S4-1_Susceptible_genes_in_RA_Related_to_Figure_1
Caption: 108 for SS, 71 for SSc, and 20 for IIM (139 genes were duplicates, **Table S4**)  Table S4. 457 susceptible genes in 5 ADs, related to Figure 1
Genes (96): AIRE, ANKRD55, ANXA3, APOM, ARID5B, ATXN2, B4GALNT1, BATF, BLK, BTNL2, C5, CCL21, CCR6, CD226, CD247, CD28, CD40, CD83, CDK12, CDK5RAP2, COG6, CTLA4, ELMO1, EOMES, FADS1, FADS2, FAM107A, FAM167A, FCGR2A, FCRL3, FLACC1, GCH1, GSDMB, GTF2I, GTF2IRD1, HLA-DQA1, HLA-DQB1, HLA-DQB2, HLA-DRA, HLA-DRB1, ICAM3, ICOS, IFI16, IL2RB, IRF5, JDP2, KIF5A, MACIR, MMEL1, NEUROD2, NFKBIE, NOTCH4, NUP88, OS9, PADI2, PADI4, PDE2A, PHF19, PHRF1, PHTF1, PLCL2, PLD4, PPIL4, PRKCB, PTPN2, PTPN22, PTPRC, PTTG1, RABEP1, RASGRP1, REL, RPP14, RSBN1, RTKN2, SH2B3, SPATA31F1, SPRED2, STAT4, SUOX, SYNGR1, TMEM151B, TMEM187, TNFRSF9, TNIP1, TNPO3, TRAF1, TSBP1, UBASH3A, UBE2L3, UTS2, VPS37C, WDFY4, YDJC, ZC3H7A, ZNF774, ZPBP2

Column: mmc5.xlsx-SLE-Table_S4-1_Susceptible_genes_in_SLE_Related_to_Figure_1
Caption: 108 for SS, 71 for SSc, and 20 for IIM (139 genes were duplicates, **Table S4**)  Table S4. 457 susceptible genes in 5 ADs, related to Figure 1
Genes (179): ABHD8, ACOX2, ADAM15, AHI1, AHNAK2, ANKRD44, ANKS1A, ANXA6, AP5B1, APIP, ARHGAP31, ARHGAP4, ARID3A, ARID5B, ARMC3, ATXN2, BLK, BLTP3A, C10orf67, C1QTNF6, C5, C9, CAMK2G, CARMIL1, CASR, CCDC116, CCL22, CD226, CD40, CD58, CD80, CD86, CDHR5, CDKN1B, CENPU, CEPT1, CFAP263, CFB, CFH, CHIA, CLEC16A, COG6, CPT2, CREBL2, CSK, CSNK2B, CTSB, DAB2, DARS1, DDO, DDX6, DEFB136, DGKQ, DLL1, DPF3, DRAM1, ELP3, ERBB2, FAM167A, FASLG, FCGR2A, FCGR3A, GATA4, GDF15, GFI1, GPR19, GRB2, HECTD4, HIP1, HLA-DQA1, HLA-DQB1, HLA-DQB2, HLA-DRA, HLA-DRB1, ICAM3, IKZF3, IL12RB2, IL18RAP, IL6, IRF5, IRF7, ITGAM, ITGAX, JAZF1, KDM4C, KSR1, LBH, LCT, LRRC18, LRRC25, MECP2, MFHAS1, MIEN1, MSH5, MSRA, NAA25, NADSYN1, NCF2, NCR3, NMNAT2, NOTCH2, NOTCH4, OAS1, OVOL1, PCNX3, PDHB, PDHX, PGPEP1, PHRF1, PHTF1, PLAU, PLCL1, PLD2, PNP, PPARG, PRIM2, PRR14, PRSS54, PTPN22, PTTG1, PUSL1, PXK, RAB23, RABGAP1L, RASGRP1, RASGRP3, RPEL1, RPS20, RSBN1, RSPH3, SCAMP5, SCUBE3, SEZ6L2, SH2B3, SHROOM3, SIPA1, SKAP2, SLAMF6, SLC15A4, SLC17A2, SLC1A7, SLC22A11, SLC29A3, SMG7, SPPL3, SPRED2, SRCAP, SRRM4, ST8SIA4, STAT4, TAOK3, TCF7, TCP11, TENT4A, TIMMDC1, TMEM132C, TMEM187, TMEM39A, TMEM86B, TNFRSF13B, TNIP1, TNPO3, TNXB, TPCN2, TRAF1, TRAF3, TRAFD1, TSEN2, TYK2, UBAC2, UBE2L3, VANGL2, WDFY4, XKR6, YDJC, ZC2HC1A, ZFP90, ZNF76, ZPBP2

Column: mmc5.xlsx-SS-Table_S4-1_Susceptible_genes_in_SS_Related_to_Figure_1
Caption: 108 for SS, 71 for SSc, and 20 for IIM (139 genes were duplicates, **Table S4**)  Table S4. 457 susceptible genes in 5 ADs, related to Figure 1
Genes (58): APOM, ATXN2, BAG6, BLK, BTNL2, C2, C6orf15, CDSN, CFB, CLIC1, CPEB4, CRPPA, CSNK2B, CXCR5, DDR1, DDX39B, DDX6, FAM167A, GATA4, GTF2H4, HLA-DMB, HLA-DPA1, HLA-DPB1, HLA-DQA1, HLA-DQB1, HLA-DRA, HLA-DRB1, IL12A, IRF5, KLRG1, LSM2, MICB, MSH5, MUC21, NACC2, NEU1, NFAT5, NOTCH4, PDE8B, PRCC, PRRC2A, PSG1, PSORS1C1, PTTG1, RASGRP3, RNF5, SH2D2A, SKIC2, SLC44A4, STAT4, TNIP1, TNPO3, TNXB, TSBP1, VARS1, VARS2, VWA7, WHR1

Column: mmc5.xlsx-SSc-Table_S4-1_Susceptible_genes_in_SSc_Related_to_Figure_1
Caption: 108 for SS, 71 for SSc, and 20 for IIM (139 genes were duplicates, **Table S4**)  Table S4. 457 susceptible genes in 5 ADs, related to Figure 1
Genes (47): AGER, ATF6B, BLK, BTNL2, CD247, CSK, DGKQ, ESYT1, FKBPL, GRB10, GSDMA, GTF2H5, HLA-DPA1, HLA-DPB1, HLA-DQA1, HLA-DQB1, HLA-DQB2, HLA-DRA, HLA-DRB1, HSPA1L, IL12RB1, IL12RB2, IRF5, MAST3, MICB, MSH5, MUC22, NFKB1, NOTCH4, PPARG, PRRC2A, PRRT1, PSORS1C1, PSORS1C2, PXK, RNF5, STAT4, TLR1, TLR10, TMEM175, TNIP1, TNPO3, TNXB, TSEN2, TYK2, WHR1, ZNF789

Column: mmc5.xlsx-IIM-Table_S4-1_Susceptible_genes_in_IIM_Related_to_Figure_1
Caption: 108 for SS, 71 for SSc, and 20 for IIM (139 genes were duplicates, **Table S4**)  Table S4. 457 susceptible genes in 5 ADs, related to Figure 1
Genes (18): ATP6V1G2, BLK, CCDC116, CCL17, DGKQ, FAM167A, GSDMB, MICB, MMAB, NAB1, PLCL1, PRR5L, PTPN22, SLC26A1, TRAF6, UBE3B, WDFY4, YDJC

Column: mmc9.xlsx-Sheet1-Supplemental_Table_S8_Overview_of_the_45_CAD_genes_shared_between_the_five_autoimmune_diseases_and_cancers
Caption: annotation of CAD genes and specific genetic variants across five ADs were described in **Table S8**  Table S8. Overview of the 45 CAD genes shared between the five autoimmune diseases and cancers
Genes (45): AHI1, AHNAK2, ARID3A, ARID5B, ATXN2, BLK, CDK12, CDKN1B, CEPT1, CFH, DDX6, ERBB2, FADS2, GATA4, GFI1, GRB2, GTF2I, GTF2IRD1, HIP1, KDM4C, MFHAS1, MIEN1, NFKBIE, NOTCH2, NOTCH4, PADI2, PPARG, PRCC, PTPN2, PTPRC, PTTG1, RAB23, RABEP1, REL, RSBN1, SH2B3, SHROOM3, SPPL3, SPRED2, TCF7, TNPO3, TRAF3, TRAF6, UBE2L3, ZC3H7A

Column: mmc16.xlsx-Sheet1-Table_S15_Drugs_targeting_CAD_genes_at_any_stage_of_development_Related_to_Figure_6; mmc15.xlsx-Sheet1-Table_S14_Drug_target_details_Related_to_Figure_6
Caption: NOTCH2/4, PTPRC, ERBB2, CDK12, and SH2B3 at any stages of development (Tables S14 and **S15**)  Table S15. Drugs targeting CAD genes at any stage of development. related to Figure 6
Genes (13): BLK, CDK12, CDKN1B, ERBB2, FADS2, GRB2, KDM4C, NOTCH2, NOTCH4, PADI2, PPARG, PTPRC, SH2B3

Column: mmc3.xlsx-RA-Unnamed_8
Caption: the Pubmed database (Figure 1; Table S1). These previous GWAS reported 1964 lead SNPs (**Table S2**)  Table S2. Lead SNPs of 5 autoimmune diseases, related to Figure 1
Genes (133): ACOXL, ACTN1, AFF3, ANKRD55, ANXA3, APOM, ARHGEF3, ARID5B, ARL15, ATG5, ATM, B3GNT2, BACH2, BATF, BLK, C1QBP, CASTOR1, CCL21, CCR6, CD2, CD200R1, CD226, CD247, CD28, CD40, CD5, CD83, CDH6, CDK2, CDK4, CDK5RAP2, CDK6, CEP57, CLNK, CLYBL, COG6, CSF2, CSMD3, CTLA4, CXCR5, DDX6, DPP4, ELMO1, EOMES, ETS1, ETV7, FCGR2A, FCGR2B, FCRL3, GATA3, GCH1, GIN1, GPC5, GRHL2, GRM5, GTF2IRD1, HLA-C, HLA-DQA2, HLA-DRB1, IFI16, IFNGR2, IKZF3, IL20RB, IL2RA, IL2RB, IL6R, ILF3, IRAK1, IRF4, IRF5, IRF8, JAZF1, KIF5A, LBH, MACIR, MED1, MMEL1, NFKBIE, OS9, P2RY10, PADI2, PADI4, PLCL2, PLD4, POU3F1, PPIL4, PRKCB, PRKCH, PRKCQ, PTPN2, PTPN22, PTPRC, PTTG1, PXK, RAD51B, RASGRP1, RBFOX1, RBPJ, RCAN1, REL, RPP14, RTKN2, RUNX1, SALL3, SFTPD, SH2B3, SLC9A9, SMIM20, SMIM21, SOCS3, SPRED2, SPRY2, STAT4, SYNGR1, TAGAP, TEC, TLE3, TNFAIP3, TNFRSF14, TNFRSF9, TNFSF4, TNIP1, TNPO3, TPD52, TRAF1, TRHDE, TXNDC11, TYK2, UBASH3A, UBE2L3, WDFY4, ZNF438, ZNF774

Column: mmc3.xlsx-SLE-Unnamed_9
Caption: the Pubmed database (Figure 1; Table S1). These previous GWAS reported 1964 lead SNPs (**Table S2**)  Table S2. Lead SNPs of 5 autoimmune diseases, related to Figure 1
Genes (195): ACOX2, AHI1, AHNAK2, ANXA6, APIP, APOBEC4, ARHGAP27, ARID3A, ARID5B, ARMC3, ATG5, ATXN1, ATXN2, BACH2, BANK1, BLK, BLTP3A, C10orf67, C1QTNF6, CARMIL1, CD226, CD247, CD44, CD58, CD80, CD86, CDKN1B, CENPU, CEPT1, CERCAM, CFH, CLEC16A, CLNK, COG6, COL25A1, COPS8, CREBL2, CSK, CSNK2A2, CSNK2B, CTNNA3, CYCS, DARS1, DDA1, DDO, DDX6, DGKQ, DNPEP, DPF3, DRAM1, DSTYK, ELF1, ELP3, ETS1, ETV7, FAM167A, FASLG, FCGR2A, GALC, GATA3, GHR, GPR173, GPR19, GPR78, GRB2, GTF2IRD1, HAO1, HIP1, HLA-A, HLA-B, HLA-C, HLA-DPB1, HLA-DQA1, HLA-DQA2, HLA-DQB1, HLA-DRB1, ICA1, IFIH1, IFNG, IKBKE, IKZF1, IKZF2, IKZF3, IL10, IL12A, IL12RB2, IL18RAP, IL2RA, IL6R, ILF3, INTS11, IRAK1, IRF5, IRF7, IRF8, ITGAM, JAK2, JAZF1, KDM4B, KDM4C, KIAA0319L, KIT, KLF12, KSR1, LAMC2, LAT2, LBH, LCT, LRRC34, LYST, MECP2, MFHAS1, MGAT5, MSH5, MSRA, MYNN, NAALADL2, NBDY, NCF2, NEGR1, NOTCH2, NTNG2, OAS1, OR4A15, OVOL1, PAPOLG, PCNX3, PGPEP1, PHRF1, PLAT, PLCL1, PLD2, PRDM1, PRPS2, PRSS54, PTPN22, PTTG1, PXK, RABGAP1L, RAD51B, RASGRP1, RASGRP3, RGS1, RNASEH2C, RSPH3, SBK1, SBNO2, SCN10A, SEZ6L2, SH2B3, SHROOM3, SKAP2, SLC12A1, SLC15A4, SLC17A4, SLC1A7, SLC22A12, SLC29A3, SLC44A4, SMYD3, SOCS6, SORCS2, SPPL3, SPRED2, SRCAP, SRRM4, ST8SIA4, STAT3, STAT4, SYT1, TAGAP, TAOK3, TASL, TET3, TMC2, TMEM187, TMEM39A, TNFAIP3, TNFRSF13B, TNFSF4, TNIP1, TNKS, TNPO3, TNXB, TP63, TPCN2, TRAF3, TRAPPC11, TYK2, UBE2L3, VANGL2, WDFY4, XKR6, YDJC, ZFP90

Column: mmc3.xlsx-SSc-Unnamed_10
Caption: the Pubmed database (Figure 1; Table S1). These previous GWAS reported 1964 lead SNPs (**Table S2**)  Table S2. Lead SNPs of 5 autoimmune diseases, related to Figure 1
Genes (55): AGER, ASCC3, ATG5, ATP8B4, BLK, CD247, CDH7, CSK, DDR1, DDX6, DNASE1L3, FCGR2C, FCGR3B, GRB10, GSDMA, HLA-DQB1, HLA-DRA, HLA-DRB1, HSPA1L, IKZF2, IL12RB1, IL12RB2, IRF4, IRF5, IRF8, KIAA0319L, METTL22, MICA, MICB, MSH5, MUC21, NFKB1, NOTCH4, OPCML, P2RX1, PARVB, PRDM1, PRRC2A, PRRT1, PSORS1C1, PXK, RHOB, SOX5, STAT1, STAT4, TLR10, TNFAIP3, TNIP1, TNPO3, TNXB, TSBP1, TTC8, TYK2, UNC45B, WHR1

Column: mmc3.xlsx-IIM-Unnamed_10
Caption: the Pubmed database (Figure 1; Table S1). These previous GWAS reported 1964 lead SNPs (**Table S2**)  Table S2. Lead SNPs of 5 autoimmune diseases, related to Figure 1
Genes (21): CCL17, DDX39B, DGKQ, GSDMB, HLA-B, HLA-C, HLA-DPA1, HLA-DPB1, HLA-DQA1, HLA-DQB1, HLA-DRA, HLA-DRB1, IL18R1, MGAT4A, MICB, NAB1, PLCL1, PTPN22, STAT4, WDFY4, YDJC
